Gene lists read by software from the paper's tables and supplementary files (Rummagene). Names were converted to human gene symbols, whatever the organism studied; row order is not kept.

Genes (637): APLP1, RAB13, SV2B, KATNB1, SRSF1, CALU, RPS10, CDC50A, STMN3, AXL, HSP90B1, UGT1A3, SLITRK2, PLD2, PGP, SLC9A1, PYGB, MAG, PIP4K2A, PALS1, ARPC1A, ANXA5, KCNJ4, USP5, NPDC1, ROBO1, DDOST, PRKCI, GMDS, FSIP2, ATP2B1, SF3A3, VDAC3, FARP1, DDB1, SPRED1, GRHL1, LYRM1, CMPK1, SLC25A31, GRIN2A, CSPG5, NDUFA3, RPL27, FARSB, RPL18, PFKP, PLCG1, ZNF583, PPME1, GPR158, VARS1, GRK2, AKAP5, ATP5F1A, ITSN1, IFT172, MYADM, VPS4A, CAMKV, SOD1, DOK4, CYP46A1, MAPK1, EEF1A1, AGPS, PHB1, ZNF646, PGAM1, PSMA3, DYRK1A, ZIC5, TXNRD3, MARVELD2, SASH1, PIGB, CKMT1A, HES7, SH3PXD2B, TPPP, KBTBD11, PSMB1, BGN, PTPRF, UBE2L3, VPS36, UGGT1, AKR1A1, RBBP9, ANXA6, ADCY9, SYP, UROS, CAMK2B, CAV1, HSP90AB1, ANXA7, VANGL2, CD82, PSMC1, SLC45A1, ANKRD39, G3BP1, SORBS3, TYW5, PLCL2, IL1RAPL1, EFHD2, PRNP, CCT3, G6PD, RIDA, ADGRB1, RPL34, ATP6AP2, BRK1, DISP2, GAPDH, HPRT1, SHC3, PYY, SOS2, DBI, PFKL, RAB2B, CLCN7, CSNK2A1, VPS13B, PIK3R1, CSK, SEPTIN14, ELF5, ATP6V1A, ATP6V1H, FKBP5, MTPN, SRGAP3, LASP1, MEP1A, RYR1, NANS, SEPTIN5, MYH10, CHST8, DOCK3, GSTP1, NIPSNAP1, GOT1, SNX9, BEGAIN, RPL13A, NRG3, NEDD8, MAP2, LDHB, FN3KRP, DMXL1, RPL11, TRA2B, ATP6V0D1, ARPC2, BBS12, PLEKHA6, STAM, NDUFA8, PSMA6, GDI1, GLUL, FOLH1, CRMP1, AFAP1L1, ATP6V1E1, RAB1A, MDH2, UBA1, CDKL5, STIP1, RPL4, TUBB3, MAP1B, CDKL1, VPS11, FAM81A, SLC1A3, PGK1, CAP1, MT-CO2, SH2D5, TRIM32, SNX4, CAB39, RPL10A, HIPK3, TSG101, EGFR, INA, PWWP3B, BASP1, KIF3B, SLC20A2, HSPA5, BYSL, ACTN1, SMG1, TRAF4, MDH1, RAB10, FLRT3, VASP, CKB, NDUFB10, ASPNAT, ERLIN1, DPY19L2, ATP1A3, AXDND1, RAD54L2, ATP5F1B, NDUFV1, GRIN2B, ISYNA1, ATP6AP1, ELFN2, ALDOA, NCK2, THY1, PCCA, ELOA, SPRY2, TARS1, CSRP1, VDAC2, SLC4A4, ADGRA1, TOMM70, UQCRC2, PITPNA, SCN2A, CILK1, TTC9, RPS9, COPA, TIPRL, GUCY1B1, DDX3X, RBCK1, PPP1R11, FLOT1, DYNC1H1, SRSF9, HSPA12A, POR, PRRT1, DNAJB4, BRCA2, PNPO, CYFIP2, CINP, PFAS, RHBDL3, BPGM, PRKCD, PIN1, SLC6A17, NDUFB7, FABP5, RAN, NPY, CELSR3, UQCRFS1, EDNRB, MROH7, SLC25A11, CNTN1, NSF, CAP2, CROT, DPM1, NADSYN1, SLC38A2, CS, PPP1R7, MPC1, BCAP29, SLITRK4, ATIC, DNAJC5, PAPSS2, PEBP1, YKT6, SPATA17, ARHGAP33, NCEH1, TOP1, ENO2, LANCL2, IDH1, SUMO1, DPP6, NDUFA1, HINT1, NSG1, DSCAML1, MPZL1, FAM120B, DPYSL5, EPS8, MGST3, FRMD5, ATP5PD, TEP1, USP14, BCS1L, RPL3, HBA1, ERH, LRRTM4, LRPAP1, PAPSS1, BPNT1, APOH, ZNFX1, WASF2, FCER1G, ADCY2, RPN1, DPP10, PIK3R2, TMEM35A, CA2, SNX17, TUBB, ABCA1, ANGPT4, GPR37L1, PACS1, GJA1, CUL1, ATP5PB, SLC38A9, AP1G1, RAD54L, PREP, PURA, RPL21, KCNAB3, LRRC7, MAPK11, PLD3, SEPTIN7, ARHGAP42, CAND1, DNMT3L, ERLIN2, RGS10, AP2A2, PDCD5, POLN, RAB3A, CASKIN2, LHFPL4, IGSF10, IGSF11, PPP1CA, RPL15, SCG2, NCK1, TARDBP, FKBP4, PI4KA, LETM1, PRDX1, GABRA1, WASF3, ACO2, TARS3, TECR, ATP5IF1, GABRA3, FLRT1, CDK1, SYN3, NUDT9, SYNJ1, ATP1B1, NEFH, GPNMB, GRK1, RPSA, EEF1A2, DLG3, JAM3, DNAJB5, ANXA11, ATP2B2, PACSIN2, FBXL17, CRIP2, SIGLEC5, ATP5ME, MYH9, AMPH, PLPPR4, GLUD1, NDUFAF2, GPR119, IQSEC2, GLTP, LSM2, NAXE, IDH2, CPNE5, STX12, JAK2, RASA2, PPP1R12B, SLC7A14, SCCPDH, REPS2, HCN2, SELENOW, RPL8, VTA1, RCL1, SCGN, PSMA2, NPTXR, KCNT1, SOWAHB, GAREM2, SDF2, TMEM121B, NEFM, NUP133, ATG101, CCDC87, SLC25A5, IST1, TRABD, IRS1, FHL2, SPRED2, DRG2, SV2A, ENO1, PTPN1, CLTC, CPLX1, SETD1A, SENP3, TBC1D17, TUBB2A, MGLL, CUL3, DCLK1, SYT1, GSK3B, PPP1CB, TSSK2, PTPRJ, AP2M1, ATP1A1, PADI2, SMAP1, RPL35, IRS2, DMD, HEPACAM, CSNK2A2, LDHA, PSMB5, DLGAP3, TBL3, KHNYN, LRP2, FAM20B, MAPK3, GFUS, ARHGAP27, BMPR2, MAOA, CFAP96, ACLY, LSAMP, STXBP6, PARD3, AKR1B1, PLRG1, FLG2, PSMB2, NPTX1, MDGA2, NPEPPS, ARAP2, DHRS1, ALDOC, FIS1, SYT3, KRCC1, CAMK2A, CTNNB1, MYO19, KCNJ2, DNAJC16, MOB4, CRKL, ERP29, LYNX1, TAMALIN, NT5C2, CAVIN1, HSPA8, HOOK3, GOT2, CMTM4, DYRK3, KIAA0513, SPTBN1, C4orf33, KATNAL1, PTPRG, TRIM2, GPM6A, SPRY3, NEFL, APBB3, DNAAF3, PRICKLE2, FLT1, DOK6, ALK, ACAD11, PHKB, ASS1, NETO1, HSP90AA1, LACTB, NSG2, CYRIB, NLGN1, PIP4K2C, WDR47, EXOC4, STAT5B, SLC6A7, ARHGAP26, EIF2S1, GDF5, GAB1, RPL30, GYS1, RTN1, LACTB2, PGM3, ELP4, PRMT8, CWC15, NEGR1, SLC25A4, PTTG1IP, SYT11, OPALIN, SPEM1, ATP1A2, PDHA2, WASL, TTI2, HECTD3, ANXA2, WDR45B, MEGF10, PFDN6, UNKL, PDHA1, EIF3A, PGM2L1, CDH13, F8, CDH5, TERF2IP, PSMD11, DDX3Y, YES1, METTL22, BDP1, PHPT1, GUCY1A1, KCNA10, CSAD, COX6C, GPD2, FZD3, PPP1R13B, MYO6, CHCHD3, DSCAM, SHANK1, RAB14, STEAP2, CRK, DPYSL2, PRRC2A, CCBE1, BCKDK, LAMA2, PHTF2, NCKIPSD, MYO5A, CPVL, PGM1, PIK3R3, RAB35, NDRG2, TMEM106B, AMPD2, KLHL25, KCNJ3, PAQR5, TOLLIP, PYGL, CNRIP1, PSMD3, NUCB1, HSPA2, GSK3A, SLC25A3, TMEM9B, WDR1, RPL18A, GLG1, ARHGAP35, MAP6, CAMK4, LRRC4B, SRGAP2, NAPG, AP3D1
Column: 41467_2025_59685_MOESM5_ESM.xlsx-meB_Emx1-cKO-Unnamed_2

Paper: PMC12075705
